Gene lists read by software from the paper's tables and supplementary files (Rummagene). Names were converted to human gene symbols, whatever the organism studied; row order is not kept.

Genes (7): ITGB3 HMGCR CD68 VKORC1 UGT1A4 FARP2 ABCC4
Column: 41598_2020_Article_62645.nxml--Associated_gene
Caption: More than **1**  Nine SNPs listed in the PharmGKB database (https://www.pharmgkb.org/) with the highest frequencies in Somalia compared with other world populationsVKORC1UGT1A4CD68ABCC4ITGB3FARP2HMGCR˗

Genes (339): GIPR GRIK1 ADCY9 DRD1 GABRQ HAS3 ANKK1 TAS2R16 TLR4 PTGIR RORA GPR83 HLA-DPB1 E2F7 PTPRM STX4 NQO1 HFE TPH1 CES1 CYP3A5 TCL1A C9orf72 ENOSF1 RABEP1 CRP FCER1G PERP DUSP1 AOX1 BDNF CFH DSCAM CFAP44 SLC1A1 HLA-DQA1 AKT1 ITIH3 APOA5 EGFR DRD3 SLC22A16 TCF7L2 DHODH HTR2C ZNF385D CHRNA3 SCN2A IL10 ABCC2 AXIN2 NELFCD AHR UGT1A1 ACE PPARD FHIT TNFRSF11A FTO GSTP1 KCNH2 BRD2 RYR2 TAPBP GRIK4 CYP4F11 SLC22A7 MYD88 ADH1B SLC39A14 SFRP5 HLA-G NOD2 SREBF1 CACNA1S KCNJ11 KCNE1 APLF ANKS1B SLCO1B3 VKORC1 FARP2 MTRR FCGR2A RHBDF2 IGF2BP2 UGT1A7 STAT4 LRMDA PTGS1 CDKAL1 CTLA4 ARSA PON1 TNFAIP3 DAPK1 CELF4 CCHCR1 SLC15A2 POLR3G XPC ACY3 SLC22A6 NOS1AP ARMS2 CYP2B6 BCHE IL23R TAAR6 TYMP ABCC6 HSPA5 PSORS1C1 TF NPPA CYP24A1 TLR3 NPC1L1 KDR G6PD ADD1 VEGFA BDKRB1 ZNF697 SH2B1 ZNF211 TGFB1 ABO CNR1 CYP1A1 TPMT F11 CERKL FGFR4 VDR IL13 DPP6 CYP1A2 GALNT18 CSMD1 DPYD TCF19 DCK NEDD4 IFNL3 ECT2L TP53 CDK4 PROX1 YEATS4 ALDH2 CYP2R1 ADRB3 CYP11B2 NTRK2 LPL MAFK GALNT2 CSRNP3 NAT2 NAT1 INSR COL22A1 FMO3 SLC28A1 RASSF1 SLC47A2 SUGCT SERPINA3 IL12B ARRB2 CYP19A1 CYP2C8 FBXL19 HMGCR NRG3 EDN1 RYR1 REV3L LPA ZNF816 COMT ABCC4 DBH DNMT3A XPA COL26A1 RRM1 ATM ITGB3 SLCO1C1 TSC1 UGT1A9 GP6 APOB ALDH1A1 SLC22A2 UGT1A4 SACM1L ABCC3 UGT2B15 CYP2E1 KCNQ1 UGT2B7 EIF2AK4 GPX5 C3 ERCC2 PNPLA3 ARID5B ABCB5 CYP4F2 CYP2F1 CYP3A43 GATA3 ABCB4 CELSR2 PPARG CST5 CRHR2 C8orf34 DIAPH3 CCND1 CETP GP1BA CYP4B1 PPARA ZBTB22 CHIA CDA MC4R ABCC1 TANC1 CACNA1C TRAF1 POU5F1 EHMT2 MUTYH CR1 NPHS1 EGF HLA-C HLA-DPA1 CASP7 F2 SERPINE1 UGT2B10 FMO1 ARG1 NRG1 EXTL3 MAFB CSRP3 NTRK1 ABCA1 SLCO1B1 C11orf65 CYP2C19 CYP2C9 MOB3B SLC22A5 AMPD1 UGT1A6 ITPA HLA-E RXRA SCARB1 ADGRL3 F5 KCNJ1 HSPA1L CHRNA5 TLR2 CERS6 PEAR1 STK39 FAAH OPRM1 EPHX1 PAX4 MICB NCOA1 P2RY12 NUBPL CD68 ZNF804A SLCO2B1 BDKRB2 CTNNA3 SV2C LY96 ABCG2 TNF DPYS OPRD1 SLC22A1 F12 IL4R F13A1 AGT ATP7A ABCB1 KCNIP4 CFTR FOLR3 SHMT1 TEX10 DLG5 SLC29A1 TYMS CHAT HDAC1 SENP3 CYP3A4 ADRA2A NFATC2 KNG1 TAOK3 UST LIPC CYP2A6 TBXT LIG3 ARAP2 TNFRSF1A HNMT DYNC2H1 STAT3 EIF3A ATG16L1 MDGA2 DHFR NEDD4L FABP1 UGT2A1 ADH7 ADORA1 HTR3A ADCY2
Column: 41598_2020_62645_MOESM1_ESM.xlsx-Common_SNPS-Unnamed_1
Caption: A total number of 95 samples and **1**  Supplementary Information 1

Paper: PMC7101338
